Paper: PMC11841324
Gene lists read by software from the paper's tables and supplementary files (Rummagene). Names were converted to human gene symbols, whatever the organism studied; row order is not kept.

Column: 12957_2025_Article_3667.nxml-Table_1-Molecules
Genes (6): USP44, USP15, USP9X, USP12, USP7, USP8
